Paper: PMC6311126
Source: Rummagene, which extracts columns of genes from supplementary tables. Genes are given as human symbols even where the study used another organism, and not in the table's order.

Column: v1.xml-Table-Member_of_TNF_Family
Genes (15): TNFSF12 TNFSF11 TNFSF9 CD40LG TNFSF4 TNFSF14 TNF TNFSF10 TNFSF15 TNFSF13 TNFSF8 CD70 FASLG LTB LTA
